Gene lists read by software from the paper's tables and supplementary files (Rummagene). Names were converted to human gene symbols, whatever the organism studied; row order is not kept.

Genes (8): AHR, CD28, CSF2, IFNG, IL10RA, IL6, TLR7, TNF
Column: pharmaceutics-14-00175.nxml--Upstream
Caption: stimulating factor 2, interleukin 10 receptor alpha (IL10RA), toll-like receptor 7 (TLR7), and CD28 (**Table 2**)  Upstream regulators identified from protection with GM–SELP in RIP modelTNFIFNGAHRLipopolysaccharideIL6E. coli B4 lipopolysaccharideCSF2IL10RATLR7CD28

Paper: PMC8777937
